Paper: PMC12662660
Gene lists read by software from the paper's tables and supplementary files (Rummagene). Names were converted to human gene symbols, whatever the organism studied; row order is not kept.

Column: TAN-106-e70479-s001.docx-2-Unnamed_0
Genes (8): HLA-A, HLA-B, HLA-C, HLA-DPA1, HLA-DPB1, HLA-DQA1, HLA-DQB1, HLA-DRB1
